Gene lists read by software from the paper's tables and supplementary files (Rummagene). Names were converted to human gene symbols, whatever the organism studied; row order is not kept.

Genes (61): PRDX2, GM2A, DSG1, IGFALS, FN1, SERPINA5, KRT10, GAPDH, A2M, KRT14, LYZ, RPS27A, PRDX4, LCE6A, APOC2, ITIH3, H2AC4, DCD, CAVIN4, RPS13, TKT, CSTA, KRT6B, KRT2, PRDX1, C1QA, H1-3, SERPINA4, KIF17, HSP90AA1, FLG2, PPIB, KRT1, KNG1, S100A9, PSG9, NACA, H4C1, RNASE2, KRT6A, KRT17, THBS1, PTGDS, GPLD1, KRT9, C6, KRT5, CD14, CASP14, ITIH1, SERPINB3, PTBP1, KRT16, RPL12, CALML5, HSPG2, S100A7, EEF1A1, GALE, AHSG, H2BC18
Column: 41598_2024_Article_53324.nxml-Table_2-Gene_name

Genes (16): C1R, ADIPOQ, SAA1, LBP, B2M, KNL1, CD5L, C4A, CPN2, APOF, CNDP1, GC, APOC1, GK, ARHGEF12, SAA2
Column: 41598_2024_Article_53324.nxml-Table_3-Gene_name

Paper: PMC10837117
